Gene lists read by software from the paper's tables and supplementary files (Rummagene). Names were converted to human gene symbols, whatever the organism studied; row order is not kept.

Genes (11): CIITA, HLA-DMA, HLA-DMB, HLA-DOA, HLA-DOB, HLA-DPA1, HLA-DPB1, HLA-DQA1, HLA-DQB1, HLA-DRA, HLA-DRB1
Column: mmc2.pdf-8-Unnamed_0

Paper: PMC11396059
